Paper: PMC8323949 (part 6 of 9)
Gene lists read by software from the paper's tables and supplementary files (Rummagene). Names were converted to human gene symbols, whatever the organism studied; row order is not kept.

Column: pcbi.1009228.s007.xlsx-HNSCC_ALL_exceptLN-X1; pcbi.1009228.s007.xlsx-X1-Unnamed_0
Caption: MMP11, INHBA, THBS2, COL10A1, COL8A1, FN1 and ASC associated genes (APOD, C7, PTGDS), respectively (**S4 Table**)  Differentially expressed genes among different clusters of HNSCC dataset.(XLSX)  Click here for additional data file
Genes (453): RUNDC1, PPP2R5C, BTG1, ODF2L, PNMA2, ITM2A, ZFP36L2, PTPN22, GPR65, DENND1C, CYTIP, CCR6, CAMK1D, MAP4K1, NR4A2, MYO1F, HERPUD1, TMEM213, GPR155, TRAF3IP3, ABCC9, LSP1, LTB, PRR11, NPIPB3, GZMH, IL2RG, TIGIT, CCL4L1, IRAG2, CD7, CD2, CRX, PCDH11X, GNE, CARD8, SLA, TMEM212, TARP, FNBP1, MANEAL, CCDC141, JAK3, DYDC1, ARHGAP45, RNF19A, SCML4, FGD3, PIM2, RASGRP1, P2RY8, SP4, FAM177A1, PRDM1, DDX51, EMB, ZNF483, EVI2A, ZC3H12D, IFNG, CLEC2D, GATD1, CXCR4, ARHGAP15, PTPRCAP, INPP5D, JMJD6, FYB1, ADRA1A, RIPOR2, CD96, TBC1D10C, PTCHD4, MAP1LC3C, HAUS3, SEMA4D, DUSP4, NIBAN1, GLIPR1L2, GIMAP1, IL21R, HEXIM1, SHOX, SELPLG, SLC28A2, TNFRSF9, CD3G, IL32, HOGA1, GPR171, CDC42SE2, STK4, PDCD4, SYNRG, RABGAP1L, MTRFR, FCAR, HSD17B13, PARP8, MGAT4A, SPN, C1orf56, ZKSCAN3, SLAMF7, KBTBD12, RNF125, KMT2E, ITGAL, YPEL1, TNFAIP3, SEPTIN1, TMEM71, CD6, CORO1A, STK10, ZFP14, RASA3, SLC36A2, CD69, CTLA4, PLAC8, XPNPEP3, STK17B, ZSCAN22, CAMK4, MBOAT1, SLA2, ANKRD44, TNFAIP8L2-SCNM1, BCL11B, ZBTB8A, QPCTL, ATXN7, RHOH, MLANA, CD84, ZNF665, SERPINB9, PLCXD1, DAND5, BIRC3, IRF4, PDE4B, RUNX3, CELF2, ATP8A1, JOSD1, SAMSN1, DMC1, SKAP1, CD52, CD3D, ZNF831, SAMD3, CREM, MS4A10, IFNLR1, LAPTM5, EVI2B, HLA-E, DDX3X, FKBP5, LEPROTL1, STAT4, WAS, AGMAT, SCAI, AOAH, RUBCN, TNFRSF1B, CNOT6L, CABP4, RAPGEF6, ALOX5AP, SEC14L4, ARGFX, SATB1, TAGAP, GDPD1, ODAPH, GPSM3, MOG, ELF1, TMC8, AGAP2, IKZF1, PDE3B, THEMIS, ELMOD1, RASGRP2, PREX1, LPIN1, GZMB, KLF6, CYP4V2, KLRG1, SLC38A1, SPIB, CD48, SGTB, SLC14A2, BIN2, TC2N, NMNAT1, ZAP70, TLCD2, DNAJC22, LRRC2, TNRC6B, SNTN, HCST, ICAM3, PDE7A, PYHIN1, ARHGDIB, LIME1, SARAF, ZNF490, PPM1K, KIAA0513, CD8B, GPR82, BCL2L15, SMIM17, SPC25, EPCIP, TSC22D3, PARD6G, PIK3IP1, PFKFB3, CXCR3, ACAP1, LAIR1, GATA3, CD53, KCNJ11, NLRP3, GIMAP4, RAB27A, TNFSF8, WIPF1, DUSP2, AAK1, CCR7, PARVG, ZC3H6, SRGN, IL7R, DENND6A, P2RY10, PDE6A, CASP8, PIK3R5, SMAP2, TAF8, HYDIN, L1TD1, POU5F1, JUND, TRAT1, EPB41, REL, RASSF5, SELL, HCLS1, GPR183, AIPL1, SPOCK2, RNF222, KLRK1, RAB42, GALM, ZNF713, APOBEC3D, SLAMF6, ERP27, CYP20A1, ORAI2, CD27, VHL, HNRNPL, SMCHD1, CD8A, CNNM3, KIF18B, TNF, CRTAM, CCSER2, TMEM156, DOK2, PIGX, OR7D2, MEFV, ZFP42, NUGGC, GNG2, GNLY, EZR, ITK, PRKCQ, TESPA1, RGS2, ATM, RCSD1, SLC2A3, CD5, PGPEP1, EVL, PABIR3, PBXIP1, YPEL5, CCL4, ICOS, TOB1, IPCEF1, CD28, ITGA4, PLEKHA2, LAX1, FYN, IDS, ZNF865, DOCK8, TRAPPC2, NKG7, ETS1, CCL4L2, FBXO27, SRSF7, TIPE1, ZNF276, ARHGAP26, ZC3HAV1, GPR132, TMSB4X, TENT5C, CCDC142, SH2D1A, PRF1, TSPYL2, TSTD3P, ARHGAP9, SLC5A5, ZNF793, RASAL3, COX18, ZBP1, LY9, GREP1, ZBTB3, PTPRC, ICA1L, GIMAP7, POLH, ANKRD36B, IL10, TTC39C, PTGER4, CD247, PIP4K2A, GMFG, HNRNPH1, SPATA13, ITGB2, ARHGEF1, NLRC3, ISG20, DOCK2, CA5B, ARID5A, CST7, JAML, RGS1, TBXA2R, RHD, GZMA, THEM4, RGCC, NR4A3, ATCAY, LAT, KLRD1, LCK, NCMAP, DOCK10, ZNF850, CEMIP2, SIRPG, FCMR, NLRP12, CYP1A2, CERKL, ACBD7, IAPP, RHOF, NOL9, FCRL3, CYFIP2, S1PR1, PDE6B, PRKCH, TAT, JUNB, PCDH11Y, GSDMA, L2HGDH, ARHGAP4, ERVV-1, IQGAP2, HSH2D, C16orf54, ZNF331, CHST6, CCL5, TNFSF14, IKZF3, IRAK4, COX6B2, EML4, CTSW, LYRM7, KLRC4, PBX4, DCUN1D2, LCP1, ZNF461, LASP1NB, PPP1R16B, IL10RA, GZMK, PDE4C, AP1S3, PIK3CD, DNAJB1, VSIG1, IL12RB1, PTPN7, SYTL3, AKNA, PRKCB, LCP2, KCNA7, SIDT1, TXK, CD3E, AQP6, PARP15, EXD1, KCNA3, AP4S1, EPHA10, LRTOMT, CHD2

Column: pcbi.1009228.s007.xlsx-HNSCC_ALL_exceptLN-X2; pcbi.1009228.s007.xlsx-X2-Unnamed_0
Genes (471): CD3E, PFKFB3, ZBP1, IL10RA, SYTL2, TSPYL2, CD27, DENND1C, C16orf54, ICOS, TMEM156, KLRC4, CCDC141, GPSM3, PTPRCAP, PMAIP1, CYFIP2, EVI2A, CCND2, PRKCB, SUSD3, PPP1R16B, NPIPB3, PIP4K2A, P2RY10, UCP2, BICDL1, TRAPPC2, JAK3, TMIGD2, LSP1, ARHGAP9, KLRB1, HAUS3, PPM1D, PABIR3, KLRC3, SLC38A1, LIME1, ST8SIA4, CD69, GZMH, KIAA0513, SRSF7, PAG1, AKNA, RNF125, TNF, GATA3, APBB1IP, CD2, TNIP3, PPP2R5C, RGPD1, MAP4K1, LYST, PRDM1, PDE4B, ATXN7, MYO1F, PIK3CD, IPCEF1, NFATC2, VAV1, IL7R, ICAM3, CCR6, SLAMF6, DDX3X, RESF1, ELF1, JAKMIP1, SPN, ITM2A, KLRD1, ZFP36L2, SP100, RAB27A, IL18RAP, PGM2L1, DOCK10, KLRG1, CCDC69, CCL3, APOBEC3D, SFMBT2, ARID5A, TOX, SH3BGRL3, PIK3IP1, GPR65, LCP2, TXK, TMC8, IKZF1, RIPOR2, LRTOMT, ITK, GIMAP4, WAS, GNLY, TENT5C, CELF2, PRF1, CD8A, SEPTIN1, SIT1, CST7, ERP27, BIN1, NAP1L4, PYHIN1, LAG3, LIMD2, CCL4L1, HLA-E, SPATA13, SELPLG, EMB, ARHGEF1, STK17B, ZNF331, RASSF2, NLRC3, IL2RA, SKAP1, LAX1, HLA-DRB1, LEPROTL1, ATP8A1, TNFSF14, FYN, CRX, IL2RB, CASS4, CCL4, ARHGAP4, ITGAL, SPOCK2, FERMT3, GPRIN3, ACAP1, KMT2E, PCED1B, SLAMF1, OXNAD1, IL21R, TATDN3, S100A4, LY9, CXCR6, APOBEC3G, CYTIP, ARHGAP30, ITGB7, SLA, CD96, ITGA4, SATB1, ARF6, GBP4, GYPC, KAT2B, IL12RB1, ID2, LAPTM5, BIRC3, AAK1, ARHGAP15, PSTPIP1, CD8B, SEPTIN6, POU5F1, RNF166, RHOH, HCST, SCML4, CD84, SELL, SARAF, GIMAP1, SIRPG, CASP8, RNF213, DUSP10, ZC3HAV1, DAPK2, HLA-F, RGS2, DEF6, CCL3L3, SERPINB9, ATXN1, ARHGDIB, FNBP1, EVI2B, LAT, CD53, GPR171, PDCD1, SAMSN1, SEMA4D, PRKACB, CRTAM, CNNM3, SMCHD1, FAM107B, ZNF831, EML4, CD4, MAP1LC3C, NIBAN1, CABP4, CD37, FCRL3, MCOLN2, PARP15, SP4, TRAF3IP3, MBNL1, BIN2, KLRK1, SAMD3, FOXP3, CCL4L2, PRKCQ, AGAP2, CORO1A, PIM2, FCMR, BTG1, PBX4, APOBEC3C, CARD11, IL32, LBH, ZNF683, DOCK8, LCP1, KLRC1, AKAP13, BTN3A2, SLC25A45, CNOT6L, CD74, CTLA4, RAB11FIP4, STK10, CARD8, BATF, EPB41, RPS6KA3, STAT4, THEMIS, RORA, PBXIP1, PTPRJ, ADAM19, SYNRG, SNX20, COTL1, KIF13B, CCDC88C, CCL5, PTPN22, RASGRP1, YPEL5, TARP, ADA2, MLLT6, EZR, DUSP4, G3BP2, SLA2, NLRC5, OASL, TIGIT, ZC3H12D, MYO7A, GBP5, SH2D1A, SH2D2A, RAPGEF6, ZNF394, TNFAIP8L2-SCNM1, RUNX2, CXCL13, NR4A2, PDE3B, SH3KBP1, CXCR4, ST6GALNAC6, EVL, MFNG, GLIPR1L2, IRAG2, RTKN2, CEMIP2, JAML, PIK3R5, TBC1D10C, MGAT4A, PRKCH, SGTB, ARID5B, UNC13D, PLEKHA2, RASAL3, CD52, CD7, ATM, GDPD1, CA5B, CD5, GPR82, ARHGAP25, TNFRSF9, HECA, CD6, STK4, RGCC, TNFRSF18, GATD1, BTN3A1, RBM38, RGS1, TANK, ABI3, GNG2, DENND2D, JMJD6, ZNF793, GZMK, IDS, DUSP16, OR7D2, FKBP5, HFE, CDC14A, RASA2, MDFIC, NLRP12, ARAP2, PDCD4, RINL, GLCCI1, CAMK4, RAC2, GOLGA8B, GPR155, TNFAIP3, GPR15, HERPUD1, MYO1G, ARHGAP45, TRAF5, EPCIP, CLIC5, FGD3, PARP8, KLRC2, SYT11, SRGN, RNF19A, ARL6IP5, LY75, GZMA, DOCK2, TXNIP, GPR132, TRAT1, DOK2, SP140, NCF4, REL, SLC2A3, PARVG, DAND5, GIMAP7, CD247, CXCR3, GZMM, ENTPD1, GMFG, TSC22D3, MEFV, GRAP2, GALM, NKG7, APOBEC3F, P2RY8, TAGAP, CCDC88B, PPM1K, RSBN1, PTPN7, MBOAT1, SIDT1, LTB, PDE4D, IFNG, HCLS1, IL2RG, WIPF1, CLEC2D, ITGB2, STX11, LCK, RHOF, CD28, CD3D, INPP5D, CREM, ITGAE, CD3G, GZMB, SLAMF7, RUNX3, TNFSF8, ISG20, ZAP70, TNFRSF4, CTSW, ALOX5AP, PTPRC, LDLRAD4, IQGAP2, HLA-DPB1, ANKRD36B, CCR7, NINJ2, BCL11B, ARHGEF6, TTC39C, CDC42SE2, JUND, LPXN, SASH3, ETS1, TMSB4X, TNFRSF1B, C1orf56, PTGER4, CD48, RASSF5, ZNF430, FYB1, NCKAP1L, TC2N, PVRIG, IAPP, AOAH, RABGAP1L, SMAP2, HAVCR2, CBLB, KIR2DL4, IRF4, LPIN1, ANKRD44, FMNL1, PREX1, ZBTB1, DUSP2, TNFSF9, KCNAB2, GIMAP5, SYTL3, GCHFR, IKZF3, GPR183

Column: pcbi.1009228.s007.xlsx-HNSCC_ALL_exceptLN-X5; pcbi.1009228.s007.xlsx-X5-Unnamed_0
Genes (684): PABIR3, SELPLG, GPR65, CLEC2D, TNFRSF9, BUB3, NLRC3, MFNG, LY75, MYO1F, CARD16, PFKFB3, PRR13, GOLGA8B, GPSM3, RGPD1, CASP8, APOBEC3D, GLS, IL16, ABI3, HAVCR1, FHIP2A, PFN1, PRKCQ, RNF19A, NUSAP1, GCNT1, MAST3, WIPF1, KLRK1, SYAP1, TANK, MAGEH1, PDCD1, PIK3CG, RASGRP1, PIM2, RAB11FIP1, RIPOR2, ABCB1, PARP15, TNFRSF1B, IFNAR2, UTS2, ERP27, TOX2, GZMA, HLA-DQA1, STK17B, CSGALNACT1, ISG20, PLCB2, NCALD, IL10, CKLF, LIME1, GBP2, SLC38A1, CTSS, CYTH1, JOSD1, MSN, AGAP2, EMP3, TFRC, CD48, HS3ST3B1, CCR4, FANCD2, IKZF3, TNIK, MICAL2, FCMR, NEDD9, ETS1, IDS, SEC14L1, TIGIT, SEPTIN1, RAC2, INTS6L, BMAL1, SNRPN, PBXIP1, FAM53B, RALY, IKZF2, BLM, WAS, SARAF, PDE4B, LIMD2, RASAL3, TNFAIP8L2-SCNM1, GLRX, JUND, NIBAN1, DENND1C, DDX24, CD7, B3GNT2, ICA1, CD177, ARRB2, RNF213, ICAM3, MX1, STAMBPL1, SH2D1A, SLAMF6, DUSP16, SRGN, IL32, OTULINL, GRAP2, APOBEC3C, SIT1, ZNF394, FYN, ARHGAP30, FERMT3, IL18RAP, MAT2B, STX11, FBLN7, PPM1B, DEF6, SPATA13, PDCD4, ATP2A3, TNFRSF25, ACSL5, GBP5, APOBEC3H, IQGAP2, IL2RA, CD5, EVL, GBP4, PSTPIP1, IL1R1, PVRIG, JAK1, TMPRSS3, ZC3H12D, DAZAP2, HFE, CD2, S100A4, RHOH, IL12RB2, BIRC3, UNC13D, PLGLB1, SIRPG, STAM, ZNF683, CNTRL, CD27, ITK, TSPYL2, AKAP13, JAK3, ARHGEF1, HMGB2, GRAMD4, P2RY10, IL21R, NCOR1, GZMM, MAF, IDNK, TRAF3IP3, RFTN1, LPIN1, SMAP2, SON, PTPRC, ABRACL, CSRNP1, UBASH3A, CSK, ACAP1, GPR183, CCL4L1, HLA-C, MBNL1, CBLB, RIN3, HPGD, PDCL3, RESF1, ARID4B, CTSC, LAT, TRAF1, ARL4C, AKIRIN2, CST7, FXYD5, RABGAP1L, RASSF5, DUSP4, GLCCI1, SAMHD1, ITGAE, CD82, PKN1, TBC1D4, SYTL3, FAM107B, TSC22D3, RTKN2, PIK3CD, GALM, NPIPB3, HLA-DQB1, HLA-DQA2, BCL2, PMAIP1, PHTF2, TAP1, CHD1, CD37, CXCR3, PIP4K2A, BANP, ARHGAP15, PPP2R5C, TENT5C, RORA, PGK1, PPM1K, IL7R, SNX20, SLC25A45, CAPZA1, WHRN, LTB, CHST11, CD83, ZFYVE28, PTPN22, PAG1, CCDC167, ADAM8, PTPRCAP, HNRNPLL, NMT2, CALM3, IFI16, FAAH2, BATF, DUSP2, DDIT4, CD8B, GMIP, HSH2D, ATXN7, RASSF2, SNX9, HLA-DRB1, CCND2, CASP1, STAT4, IFITM2, LAX1, HLA-F, HCST, STAT5A, IL1R2, BTG1, SLC2A3, SH2D2A, LCP2, SYTL2, CELF2, CARD8, ARPC2, TNIP3, APBB1IP, CYBA, ITM2A, RNF167, MYO7A, ZBTB32, HIVEP3, GMFG, AIP, ADTRP, NLRC5, CCDC141, CAMK4, CXCR4, CD79B, HLA-DPB1, FAS, FUT8, RGCC, MAPRE2, TMC6, FLI1, NAB1, PYHIN1, TNFRSF4, FMNL1, STK10, RHOF, TAGAP, PRDM1, EZR, IL23R, KLRD1, SAMD3, KCNAB2, INPP5D, EPSTI1, PRKACB, G3BP2, CXCR6, ST6GALNAC6, CREM, MEI1, REL, ZNF831, TIAM1, SVIP, CD52, PTPRJ, RGL4, ANKRD44, ARID5A, ANKRD10, KLRC4, ST8SIA4, RCAN3, ZBTB1, JMY, CTLA4, TRAT1, PHLDA1, GPR171, HLA-DQB2, LPXN, BIN2, ARHGAP25, PELI1, LDLRAD4, IK, NKG7, HIPK1, KMT2E, ELF1, TARP, CCDC88C, EBI3, PIN1, CLK1, TCAF2, KLRC3, TRIB2, RGS2, SLA2, JAML, CCL5, PSMB10, CD96, RCSD1, IRF4, CD70, GPRIN3, FANK1, CAP1, EVI2A, CDC42SE2, ALOX5AP, POU2F2, KLRC2, ATP6V0E2, IL10RA, LAYN, ZFP36L2, GYPC, SYNRG, HMGN1, TASL, CDC14A, COTL1, GPBP1, IPCEF1, SEPTIN6, ARPC3, NSD2, CCL3, TBC1D10C, OASL, PRDM2, IL2RG, KIR2DL4, HAUS3, HCLS1, RAPGEF6, KLHL6, YPEL5, PSMB8, GPR132, CYFIP2, CYTIP, ELAPOR1, CYLD, SH3KBP1, PARP8, TRAF3, LAIR2, IKZF4, GK, NUP210, HAVCR2, IFNG, PDE3B, PPP2CA, EED, RBPJ, CTSW, TMPO, LCP1, C16orf54, PDE6B, ITGB2, FNBP1, FYB1, ZC3HAV1, SP100, CD74, RALGDS, CASS4, CCR6, HERPUD1, ANXA6, PKIA, NOP58, TMSB4X, ARHGAP45, S1PR2, EPB41, DUSP10, TOX, CD6, MLLT6, CD28, RGS1, RUNX2, SEC11C, STK4, SP140, TBCD, FGD3, PIK3R5, ACP5, CYTH4, RAB11FIP4, STAT5B, LAG3, CD8A, F5, TAPBP, ABCA2, LEPROTL1, CD3G, DOCK8, TRIM59, DOCK10, RANBP2, ZNF292, TESPA1, CCL4L2, SCML4, LCK, PPP1CA, NCF4, EVI2B, THEM4, GOLGA8A, PPP1R16B, NCKAP1L, GZMB, LRRC8C, BTLA, CCDC69, HLA-DRB5, CAPZB, RASA2, EML4, APOBEC3F, EMB, TRAF5, ARHGDIB, CD3D, PRKCH, ARF6, PGGHG, CORO1A, TACC3, CCL22, ADAM19, CCR5, BTN3A1, SUSD3, GCHFR, WNK1, RNF125, TRIM22, CARD11, MALT1, ITGA4, ELMO1, CD4, SURF4, IL2RB, CEMIP2, ATP8B4, IGFLR1, SYT11, SLAMF1, RHBDD2, TTC39C, TTN, HLA-DPA1, RAB27A, CYRIB, DOCK2, CD69, SASH3, THEMIS, ARHGEF6, FCRL3, BCL11B, PSD4, RUNX3, ENTPD1, SF3B1, TPP1, SFMBT2, ICOS, ZBP1, ATXN1, LAPTM5, LPIN2, IQGAP1, ADORA2A, ID2, GIMAP7, IL27RA, PCED1B, ZAP70, CCR8, KLRC1, LBH, LSP1, TMC8, ARHGAP9, ZNF282, ANP32E, CXCL13, PARVG, CD3E, HNRNPA1L2, USP15, CHD2, OXNAD1, PMF1, ISG15, PREX1, GNLY, ARPC1B, FLVCR2, CD84, ITGAL, SNURF, EZH2, UCP2, ARL6IP1, FOXP3, EPHX2, SMCHD1, SKAP1, MGAT4A, ARL6IP5, BICRAL, PDE4D, SLA, SPOCK2, CNOT6L, APOBEC3G, SELL, CCL4, IRAG2, SPN, CLIC5, GATA3, ARHGAP4, SLC27A2, GRB2, ICAM2, PRF1, ITGB7, LY6E, IL18R1, PTTG1, UBASH3B, HLA-E, JAKMIP1, PHACTR2, TPM3, IKZF1, PRKCB, SRSF7, SELENOK, SAMSN1, CD53, PIK3IP1, TMEM156, PSMB9, PTGER4, ADAT2, BIN1, PTK2B, PPP1R18, KAT2B, TNIP1, CRIP1, LTA, ZNF331, MCOLN2, MAP4K1, NINJ2, VAMP2, PTPN7, LYST, RBM38, KCNN4, GPR155, SYNGR2, SH3BGRL3, TNFRSF18, SP4, SEL1L3, GPCPD1, ANKRD12, HLA-G, ARID5B, TLK1, CCDC88B, RNF166, PBX4, GZMH, VAV1, LY9, SEMA4D, NAP1L4, SIDT1, TNF, GNG2, CMTM7, CRTAM, OGA, DOK2, CASP2, PGM2L1, TNFAIP3, AKNA, RAB8B, MYO1G, DNPH1, RNASET2, IL12RB1, SATB1, SERPINB9, STAT3, CCSER2, EPC1, CD247, SGO1

Column: pcbi.1009228.s007.xlsx-HNSCC_ALL_exceptLN-X7; pcbi.1009228.s007.xlsx-X7-Unnamed_0
Genes (1071): FADS1, PTGES, ADAMTSL1, USP32, IER3, NID1, GPR68, CREB3L2, FUCA2, IL24, BNIP3L, EPB41L2, MME, LACC1, CTSB, LRRFIP2, PMEPA1, PLXNC1, SGCD, TJP1, S100A4, SPRY4, CTHRC1, MAP4, LAPTM4A, APCDD1, IL32, RGS4, CHPF, LAMP2, WDFY1, AKAP12, RIPK2, SOX4, BGN, CYP27A1, PGM3, FAM20C, SLC1A3, TNFRSF21, RHOQ, LEPROT, SELENOF, RUNX1T1, TWIST1, SFXN3, RAB13, GLG1, WIPI1, TAX1BP3, CCND1, TPBG, GLIS2, FMNL3, PTGER2, TMEM204, TRIM8, IGF2, RUSC2, HAS2, RNF144A, MSRB3, CHRD, FSTL1, AP3S1, LGALS3, PCDHGC3, FAT1, IFNGR2, PHLDA2, CD99, SFRP4, CAMK2N1, MT2A, TRAM2, ROBO1, ATP6V1B2, PDGFC, PSD3, SOCS5, ENG, PDLIM3, PODN, BASP1, MSX2, PCOLCE, SPARC, CFH, ITPRIPL2, C1QTNF6, SHISA4, TMEM35B, THBS2, LGALS1, CDR2, FERMT2, NUPR1, FZD1, IL1R1, AXIN2, MPZL1, KIRREL1, CACNA2D1, SPCS2, VKORC1, EXTL2, CLCF1, ITPRIP, CYP7B1, KDELR1, MYADM, FKBP7, VCL, PALLD, PRRX1, SLC35G2, CEBPB, ETV1, ADGRA2, CEMIP, MRC2, ITGB1, SNTB1, OLFML3, ALPL, COPG1, HM13, SDK1, C11orf24, IFITM1, XYLT1, PODNL1, MAFF, SEC62, NFATC4, HBP1, GPC4, PLPPR2, SH3PXD2A, SRPX, COL1A2, PAPPA, PCDHGB7, IGFBP5, NT5E, THBS3, MAGED4, MEGF10, F3, TSC22D1, LAMA4, MAGED4B, BHLHE40, POGLUT2, MICOS10-NBL1, TMEM176A, COL18A1, CDR2L, ILK, ABL2, DIXDC1, LMO4, ZEB1, ERLEC1, PLSCR4, SYTL4, PTEN, TSPAN3, CD200, SLC43A1, DDAH1, VCAM1, MMP2, MMP3, RASD1, FN1, GOLM1, SNAI1, BDH2, DNM1, FLCN, SELENOM, COL15A1, ABI3BP, CREG1, SMIM3, ME3, HS2ST1, ADAMTS2, CHSY1, COLGALT1, PRICKLE2, XBP1, CREB3, INHBA, STRA6, PTPRM, TSPAN11, TRAM1, TEAD1, PXDN, MORF4L2, SPIN1, ASPH, OSR2, VMP1, FHOD3, CAPZB, TMEM258, CPQ, NECTIN2, FRMD6, NTN1, SH3RF3, PTGS1, PHLDA1, CDKN1C, COL3A1, GNG12, MMP14, CD276, CLMP, RAB23, MAFB, FARP1, STAT1, PTTG1IP, SLC2A5, ZNF423, XAF1, SERPING1, TMEM45A, RFTN2, TENM3, DAP, BACE1, MGAT1, ENPP1, MAP3K5, CCL2, ANKRD35, RABAC1, GGT5, FNIP1, PTPRG, SNED1, PAQR7, MCRIP1, STMP1, NUCB2, TMEM47, ZDHHC9, COL5A3, TMEM119, ARFGAP3, DOCK4, IL34, SEC22B, IFITM3, COQ10B, VIM, ACTN1, RND3, ARNT, PDLIM7, TMTC3, INSR, ADAMTS12, WBP1L, CPXM2, SLC41A2, CXCL6, NREP, SRPX2, PEA15, SLC17A9, PLOD2, TMEM165, S100A13, JDP2, STC1, CTSK, CYB5A, AFAP1, DAPK3, PTK7, PMP22, PCSK5, REEP3, PDGFRA, CYBRD1, FMO1, ARHGAP24, IGFBP7, SCARA5, CD59, PLIN2, EPAS1, CADM1, MGST3, NBPF10, ADAM33, PKIG, SULF2, LAMA2, CTSL, KIAA1217, TNS3, PDGFRB, GLI3, VCAN, COL5A2, FAM156A, MFAP5, P3H1, SPRY1, OSMR, DAD1, JMJD1C, WDR45, ARCN1, FGFR1, NEDD4, CXCL12, ARRDC3, MTMR2, CCPG1, RCAN2, LGALS3BP, CXCL1, MFAP2, ITM2C, RAB2A, TIMP2, SLC2A10, H1-0, IER3IP1, TDO2, TSPAN9, PLOD1, DAB2, CSGALNACT1, YIPF5, GAS1, PDZRN3, OS9, CCN4, ZEB2, EDNRA, ROR2, ABCA1, RUNX1, KLF9, DYNLT1, MMP19, SSC5D, ARHGAP1, SLC30A7, ELN, SPON1, ARHGEF17, ITGA5, ECM1, TRPS1, UGDH, SDC2, SCARF2, ASAP3, ARMCX1, ANXA6, CCN1, FNDC3A, BCAT1, FAM114A1, DIP2C, COL4A1, KANK2, COL16A1, BMP4, REXO2, UBE2J1, ANKRD10, GLIS3, LRP12, RHOC, GRIA3, ARRDC2, HMCN1, NEGR1, YIPF2, SMARCA1, EPDR1, DSEL, TIMP1, SHOX2, LRRC59, LRRC17, CRIP2, RAB34, NPAS2, BNC2, SEC24D, NOTCH2, PLIN3, PHETA2, TPST1, NUCB1, LHFPL2, P4HA3, STAT2, GPM6B, ENOX1, HAS1, PDCD1LG2, ROR1, PHC2, COL8A1, OLFML2B, NBL1, FGF7, TMED7, CD248, DNAJB9, P4HA2, PANX1, TNFRSF19, HDAC7, EFEMP2, EVA1B, MEDAG, ATP13A3, CRTAP, CALD1, STEAP1, PYCR1, SRGAP2C, ZNF469, CTSA, RBPMS, TNFRSF1A, DNAJC1, PPFIBP1, HK2, CADPS2, RAP1B, TPP1, MICOS10, CD63, GPSM1, PHTF2, HEG1, NEK6, ANKRD28, C1S, SERPINF1, ITGB5, CAVIN3, CLIP3, KIFAP3, CHN1, AVIL, CAV1, HSBP1, FSTL3, HES1, IGFBP3, TCF4, RCN3, TMED2, SH3PXD2B, FKBP9, DRAM1, TGFB3, ECM2, IFIT3, TPM1, PXDC1, CCDC80, PTPRU, SH3GL1, PRDM1, FBN1, CTNNB1, MRAS, NANS, FBXO32, S100A11, SLC15A4, SEC61G, PNMA1, P4HA1, AHI1, MGP, TSKU, NBPF15, TCIM, AEBP1, ENC1, ZNF532, WWC2, EPSTI1, BAG2, GALNT15, RASSF8, RBMS3, DAAM2, LAMP5, SELENOS, MAGED2, CALU, SERPINE2, BMP1, LHX8, TBX3, BOC, SUGCT, ARF4, MYO1B, SPATS2L, HAPLN3, CA12, IFT20, GPNMB, ADAMTS14, TLN1, PCED1A, GOLM2, TMEM176B, CTSO, ANPEP, PRKD1, GPX8, RARRES2, RAI14, CTIF, COL7A1, LOXL3, TUBA1A, FILIP1L, CCL11, MAGEH1, C5orf15, SLC38A5, PSEN2, COL6A1, SEC13, SCARB2, GPX7, MMP11, LAMC1, SOD2, DYRK3, P4HB, MEGF6, QSOX1, CDH11, FBLN1, BMP2, KCNE4, NBPF1, CD81, LOXL2, HEXB, SLC19A2, CXXC5, SERPINE1, MAP1B, ARMH4, CYTH3, FUT8, CLIP2, SLC39A6, CFAP69, RHOBTB3, SPOCK1, P3H4, RARB, PXK, SNAP25, SNX7, DENND2B, CHI3L1, VASN, CSGALNACT2, CREB5, SLC9D1, CPE, ANXA5, EDIL3, RAB31, PLAUR, LOXL1, STT3A, ZBTB20, CHPF2, CYP1B1, IFFO1, PALM2AKAP2, DIO2, TWIST2, SEC24A, NICOL1, LSAMP, BEX3, CSF1, BMP8A, FADS2, PGRMC1, NBPF14, NFATC2, TBC1D23, NDN, ICAM1, APBB2, CERCAM, COL13A1, COL12A1, SH3GLB1, TCF12, LUM, GNG11, PDGFD, BICC1, APPL2, SEPTIN8, FAT4, ITGAV, SUSD6, TCEAL7, HSD3B7, COL24A1, MICAL2, FAM110B, SAMD4A, TMEM158, LDB2, SLC39A13, COMP, MYL9, GBP1, ITGA11, MYDGF, CPXM1, RAB32, GASK1B, FHL2, F2RL2, IGFBP4, JAM3, NR4A1, MXRA8, C3, ARSB, DCN, LAMB2, RAB1A, GFPT2, ERRFI1, ABCA6, TMEM200A, ITGA1, KDELR3, RIPOR3, CNN3, NEXN, ZFYVE16, TSHZ3, DPYSL3, UGGT2, C1R, ANO6, PRR16, TENT5A, NFIC, OSBPL5, ZCCHC24, STARD13, SLC39A8, GREM1, ACSL1, HSPA12A, PDS5B, EGR2, ALDH1B1, SLC16A3, DCBLD2, OSTC, STEAP2, GK, SYTL2, RPS27L, SNAI2, SH3BP5, C1orf198, HSPA13, TPM2, SFRP2, RCAN1, GUCY1A1, TCEAL8, SSR3, UBL3, PTPRS, PLD3, HIF1A, KLF10, EIF4G3, SPON2, ZNHIT1, UBD, LRP1, ETV5, CDKL5, ADAMTS4, PRDX4, SGIP1, SLC2A3, RIN2, C2, ARL1, MMP1, GOLT1B, COL11A1, STON1-GTF2A1L, LMNA, THY1, NNMT, PLAU, SEC31A, SCG5, FKBP11, DLC1, TNFRSF10D, FNDC3B, LMCD1, VSTM4, HIGD1A, NR1D1, ADAM9, MAP4K5, LHFPL6, TNFAIP6, ENTPD7, LRRC15, FBLN5, FOXF1, EMP3, TOM1, DKK3, GLRX, PLPP3, BTBD19, COL10A1, UFM1, ID3, TGM2, PHLDB1, ANGPTL2, CRABP2, VGLL3, CRABP1, ANK2, GALK1, RTL8B, TMED1, TMEM147, DPT, RBFOX2, KDELR2, EGR1, CACNA2D3, TREM1, HSD11B1, LTBP1, RSU1, MAN1A1, PLPP1, DENND5A, LMAN1, IRAK3, SLC37A3, S100A6, WNT2, TPCN1, RNF24, GAS7, PDGFRL, GALNT5, EBF1, COL1A1, RGS3, SLC39A7, PKD2, GPR176, LOX, SMPD1, SEC23A, DPYSL2, NKD2, TMEM167A, RGS16, EVA1A, GEM, GPC6, CAVIN1, ANGPTL4, SURF4, TNFRSF12A, EYA2, LTBP2, ABL1, IGDCC4, GORASP2, EML1, AXL, IFNGR1, MFAP4, TMEM263, HTRA3, PLPP4, MAN2A1, BPGM, TCEAL9, GLIPR1, POSTN, TGFBI, PLBD2, NDUFC2, KCTD10, SNX9, KIAA0930, SAT1, FAP, ARHGEF10, SH3D19, TTC3, WNT5A, RASAL2, TGFB1I1, CHST15, PLAT, ARHGEF19, MASP1, TGFB2, TM9SF1, EGFL6, ANTXR1, ELK3, ATP6AP2, VAMP5, FEZ1, NOX4, CRISPLD2, SMIM10, TK2, PLAC9, RUNX2, PLPP7, SLC6A6, IFITM2, PAM, GLT8D2, FKBP10, FNDC1, TMED9, RFX8, S1PR2, LRRC32, TFPI, DUSP3, PTGIR, PSAP, HABP4, CNPY4, NRP2, MYO9B, ADM, ARMCX3, C1orf122, STC2, C12orf57, PTGS2, CD99L2, SLAMF8, TSPAN4, COX7A1, ITSN1, FMOD, SOX11, JCAD, DDR2, PAPSS2, TNC, RCN1, EID1, COL6A2, PLOD3, COPZ2, PDE4DIP, CTSF, CNRIP1, MAST2, MOXD1, FIBIN, TNFRSF11B, GJA1, COL4A2, HDLBP, TBX15, PLAGL1, CPZ, RECK, LAMC3, LAMB1, GUCY1B1, MARCKS, BMERB1, SULF1, PRSS23, COL6A3, CREB3L1, TPM4, VGLL4, RNF130, SSPN, MAP1A, NRP1, EFEMP1, RRBP1, STON1, SERPINH1, ASAP1, PPIC, HNMT, CDH2, CCN2, SLC44A1, TRIM3, CTTN, MAP1LC3A, ZFP36L1, LPAR1, SEMA5A, F2R, LGMN, COL5A1, RTL8C, UNC5B, MYO1D, MAGED1, ARID5B, VEGFA, HDAC5, PTPN21, ACTA2, B4GALT1, PDPN, SMAD7, CRYAB, F13A1, RASA3, SAR1A, STMN3, SCYL1, FAM20A, SIX1, GULP1, ST3GAL4, AKR1B1, TWSG1, GFRA1, C1QTNF5, ADAM12, SQSTM1, COLEC12, YPEL2, ZNF275, ASPN, SYNDIG1, TAGLN, RGPD5, PID1, MSC, HEPH, DNAJC3, ARL3, OLFM2, SYNE1, AQP1, TUBB3, EMILIN1, PRRX2, ARLN, PDE7B, TUBB6, FBLN2, PTPN12, TGFBR1, GYPC, CLEC11A, QPCT, DCHS1, LATS2, DOCK1, APOD, SGCE, COPS8, SEPTIN4, PARVA, PRAF2, RUFY3, TFAP2C, UAP1, NID2, NPTN, SBDS, SKIL, PELO, PRKG1, HTRA1, MMD, P3H3, KIF26B, SLC22A17, SPHK1, NTM, ZNF25, GLRB, OLFML1, THBS1, CZIB, SGCB, MXRA5, GBE1, COL8A2, ACO1, PIP4P2, MSANTD3, APBA2, TIMP3, ACKR3, FAM174B, GINM1, MFGE8, YIF1A, PDLIM4, PTBP2, PLXDC2, CLIC4, PCDH18, CSMD2, CMTM3, EMP1, EMC7, GNG10, WARS1, ANTXR2, MFRP, OMD, ZNF521, TXNDC5, ITGBL1, ARHGEF40, MRGPRF, SLC39A14, ISLR, SLC25A37, CDC50A, THBS4, C11orf96, PPIB

Column: pcbi.1009228.s007.xlsx-HNSCC_ALL_exceptLN-X8; pcbi.1009228.s007.xlsx-X8-Unnamed_0
Genes (492): CYP24A1, PDZK1IP1, TECR, DUOX1, NET1, RAB25, STARD10, NHSL1, RPL22, JUP, KRT15, SF3B6, PAIP1, ITGB4, STAP2, SAA1, DMKN, HDGF, NACA, TMPRSS13, PPP1R13L, KRT6B, PPIE, ABCC5, CD24, ATP5MK, S100A7, TP73, DDX47, FERMT1, ERBB2, TSPO, SLC7A1, BHLHE41, BCL11A, GRHL2, PDCD10, NDRG1, RPL37A, ANKRD65, PPCS, CXCL10, DEFB1, FBXO2, PRSS8, CRB3, GLO1, MAL2, DSG3, S100A11, TUBA1C, TM4SF1, DHRS3, RIN2, DSC3, AFDN, ZNF384, STON2, ATP5IF1, CLCA2, ITGB8, ANKRD22, PITX1, SERINC2, PTHLH, BASP1, SDC4, DSC2, CLDN4, CLDN1, SPRR1B, KRT16, NKX3-1, TPD52, NDUFB4, UQCR10, HSBP1, CALML3, LY6D, PTMS, SPRR1A, EFNA5, MRPL47, MGST1, LAMC2, ST6GALNAC2, MST1R, LSR, FOXN1, CCND1, CYB5R1, HSPB1, FABP5, MAGEA4, CBR1, KRT6A, LPAR6, CNKSR1, HMGA1, DTX2, ST14, SOX15, TMTC3, AKAP9, CSAG2, SDC1, KRT17, CSN3, ODAM, SLC28A3, POLR1D, HCAR2, MRPL14, MYCBP, ITPR3, NME1, EXOSC4, UBA6, MRPL15, PPL, FHL2, IGSF3, RARG, RAP2B, BLCAP, SDR16C5, IGFBP2, SCNN1A, KLHL21, HLA-DRA, IFI27, LAD1, NDUFB5, MRPL13, MED19, JAG2, PEDS1, LAMA3, KRT14, ATP1B1, B3GNT5, KLF10, ALDH2, HIVEP3, MAP7, PPP4R1, ING4, GRHL1, ADAM28, ZNF385A, RHOV, MUC16, ATP5MF, DPY30, SVIL, VAMP8, SPINT2, MOXD1, ATP5ME, CTNND1, CSAG1, CSAG3, PDLIM1, RNF43, CLNS1A, PKP3, ESRP1, SELENOP, PRXL2A, ANK3, DUOXA1, PLEK2, GPRC5A, CLDN7, MSLN, CHI3L1, TRIT1, S100A8, TMEM79, ALDH3B2, MT1X, SPDYE1, MYO6, ATL2, FZD6, CAPNS1, PIK3C2G, P3H2, SYNGR2, MMP13, PRDX5, NHSL3, SLPI, SAA2, NDFIP2, MECOM, LAMA5, ELOC, ADK, PHLDA3, SH3PXD2A, PDCD6, SPINK5, PDLIM4, TNFRSF21, HOOK1, ATP1B3, USP31, PLXNB2, TMPRSS4, GPNMB, THSD4, RNF19B, SRD5A1, CLIC3, IRF6, TACSTD2, GJA1, NDUFA12, GNL2, UBD, TRIM29, SGK1, NCOA7, GAGE12G, LRATD1, MDK, CDH3, ATP5MJ, PTPRF, GRB7, MT1E, PARD6B, NECTIN4, KRT18, MLF1, LY6E, TP63, GAGE4, FKBP4, CKB, EBNA1BP2, S100A14, CALHM6, S100A2, LYPD3, MRPL51, RND3, GTF2F2, H2AC18, TP53AIP1, NECTIN1, S100A10, POLR2I, PKP1, GAGE12C, ITGA6, CXCL14, MICALL2, SEMA3C, CCDC24, TNFSF10, MET, MARCKS, TSPAN1, FOSL1, PERP, TNK2, COXFA4L2, FDCSP, RHCG, WEE1, IL1RAP, PITX2, TFCP2L1, CAST, SNRPE, HMGN3, JAG1, GAGE12E, TPCN2, SLC1A3, SPINT1, SERPINB13, SNRPF, NGFR, SLC2A1, RRAGC, MPZL2, COX7C, SOX9, FXYD3, KRT19, BST2, XAGE1B, KRT13, ADAM9, DST, NDUFS5, LGALS7B, ARHGAP5, NDUFAB1, KRT23, KRT8, PRDX2, SMAGP, COL16A1, SZT2, A2ML1, ANXA8, CASZ1, GLRX3, LTO1, C19orf33, BRIX1, EPHA2, KLF4, ELF3, CDH1, EPHB3, COX6C, TNS4, PLK2, NDUFC1, CYP4X1, MRPL36, DDR1, MYL6B, TMPRSS11E, CERS3, DLG5, GABRE, SLCO1A2, NDUFS6, EHF, KIAA1217, LEMD1, FAT2, TPD52L1, LGALS7, EPS8L2, RNF39, SH3YL1, PCDHB2, IRX4, CLTB, SFN, NCKAP5, MYO5B, TFAP2A, RPS21, H2AC19, AIRIM, EPS8L1, C3orf52, TRMT112, CD9, PLAU, DAPL1, LPIN3, S100A9, ANXA8L1, CAPN1, PHB2, EGFR, CHRM3, MAGOHB, HCAR3, YBX3, LGALS3BP, CALML5, C1orf116, MEIS1, RBP1, GPR87, WFDC2, P2RY1, MEAF6, GSTP1, PDCD5, CDCP1, GJB3, MMP1, PRELID3B, PMEPA1, LIMA1, PLP2, PDP1, NPC2, COX5B, SERPINB3, NDUFB9, C6orf141, CLSTN1, EPB41L5, ZNG1B, ID1, IL20RB, F11R, FLNB, TXNDC17, S100A16, BAIAP2L1, GOLGB1, ZNF750, RPL24, FADD, KRT5, CTTN, RIPK4, AMTN, YRDC, PRSS22, PKP2, MYCL, COL7A1, ITGB6, RBBP8, TOMM6, GJB6, MUC1, AHNAK2, UCHL3, RPL37, ANXA3, KRT80, BLNK, ITGA3, PAQR7, FAM162A, UQCRQ, PLXNB1, PLSCR1, VSNL1, SEC61G, ANXA2, GJB4, COL17A1, AREG, COA3, PTPRZ1, EIF4EBP1, RREB1, GJB2, RPL35, CEACAM19, XAGE1A, OVOL1, LAMB3, RPL35A, TFAP2C, NUPR1, PPFIA1, SERP1, CXADR, AQP3, EFNA1, SYTL1, EIF2S2, DSP, NAPRT, KLF5, CA2, EYA2, SNCA, H2AC6, BICDL2, LTBR, CSTA, KRT6C, VTA1, NMU, GAGE12J, TIMMDC1, MFAP2, SULT1E1, TENM2, LCN2, HOOK2, TNFRSF12A, POLB, POLR2H, KRT7, ITGA2, SCPEP1, SERPINB5, UTP11, PLXNA1, IL1RN, ITPKC, CSTB, ETS2
